Paper: PMC9040206
Source: Rummagene, which extracts columns of genes from supplementary tables. Genes are given as human symbols even where the study used another organism, and not in the table's order.

Column: 12916_2022_2334_MOESM2_ESM.xlsx-sT1-Unnamed_3
Caption: be relevant for breast cancer risk as reported in Dorling et al. [10]—ATM, BRCA1, BRCA**2**  Additional file 2: Table S1. Targeted regions of gene panel (hg19). Table S2. List of predicted protein-truncating variants. Table S3. Carriers of protein truncating variants. Table S4. Characteristics of cohorts. Tables S5 and S6. Agreement between the five criteria in identifying breast cancer patients at high risk of breast cancer. Table S7. List of 313 variants in the polygenic risk score. Figure S1. Comparing the five-year absolute risk prediction. Figures S2 and S5. Venn diagram of breast cancer patients at high risk of breast cancer. Figures S3 and S4. Proportion of breast cancer patients identified as being at high risk
Genes (9): PALB2, RAD51C, ATM, TP53, BARD1, CHEK2, RAD51D, BRCA2, BRCA1
